Source: Rummagene, which extracts columns of genes from supplementary tables. Genes are given as human symbols even where the study used another organism, and not in the table's order.

Genes (14): ETS1, FLI1, FOXO3, IKZF5, IRF1, KLF11, KLF12, KLF13, KLF6, LYL1, MAF, SMAD1, ZNF148, ZNF410
Column: mmc10.xlsx-ACC-Unnamed_1
Caption: The four coherent FFLs were enriched in the active TF regulatory networks (Figure 6C; **Table S9**)  Table S9. Active TF regulatory network motifs, related to Figure 6

Genes (17): E2F8, ETS2, ETV2, IKZF5, IRF1, KLF11, KLF15, KLF17, KLF6, LEF1, LYL1, SPI1, TCF4, TEAD3, VEZF1, ZNF148, ZNF414
Column: mmc10.xlsx-ACC-Unnamed_2
Caption: The four coherent FFLs were enriched in the active TF regulatory networks (Figure 6C; **Table S9**)  Table S9. Active TF regulatory network motifs, related to Figure 6

Genes (17): E2F8, ELK3, ETS1, FLI1, IKZF5, IRF1, KLF11, KLF13, KLF15, KLF17, LEF1, SMAD1, SPI1, STAT4, TCF4, ZNF148, ZNF414
Column: mmc10.xlsx-ACC-Unnamed_3
Caption: The four coherent FFLs were enriched in the active TF regulatory networks (Figure 6C; **Table S9**)  Table S9. Active TF regulatory network motifs, related to Figure 6

Genes (18): ATF7, E2F1, EGR2, ELK3, ETV2, ETV3L, KLF10, KLF16, KLF2, NR3C2, SMAD5, TEAD1, ZFPM2, ZFX, ZNF281, ZNF414, ZNF511, ZNF580
Column: mmc10.xlsx-BLCA-TF1
Caption: The four coherent FFLs were enriched in the active TF regulatory networks (Figure 6C; **Table S9**)  Table S9. Active TF regulatory network motifs, related to Figure 6

Genes (14): DEAF1, EGR3, ELF1, ETV2, ETV3L, FOXO3, IRF7, KLF10, KLF17, MTF1, NR3C2, SMAD5, ZNF414, ZNF511
Column: mmc10.xlsx-BLCA-TF2
Caption: The four coherent FFLs were enriched in the active TF regulatory networks (Figure 6C; **Table S9**)  Table S9. Active TF regulatory network motifs, related to Figure 6

Genes (18): ATF7, CREB3, EGR2, EGR3, ELK4, ETV2, ETV3L, FOXO3, KLF10, MEF2A, NR3C2, NRL, TEAD1, VEZF1, ZFPM2, ZNF148, ZNF414, ZNF511
Column: mmc10.xlsx-BLCA-TF3
Caption: The four coherent FFLs were enriched in the active TF regulatory networks (Figure 6C; **Table S9**)  Table S9. Active TF regulatory network motifs, related to Figure 6

Genes (20): ATF1, CEBPB, ESRRA, ETV2, IRF1, IRF4, IRF7, LYL1, MTF1, MZF1, NFE2L3, NFIC, PLAGL2, PRDM1, RELB, STAT4, ZFX, ZNF143, ZNF414, ZNF511
Column: mmc10.xlsx-BRCA-TF1
Caption: The four coherent FFLs were enriched in the active TF regulatory networks (Figure 6C; **Table S9**)  Table S9. Active TF regulatory network motifs, related to Figure 6

Genes (20): CEBPB, DEAF1, E2F1, ELF2, ETV7, GLI3, IRF2, IRF7, LYL1, MTF1, NFATC4, OVOL2, STAT4, TEAD4, ZFX, ZNF263, ZNF281, ZNF580, ZNF683, ZNF740
Column: mmc10.xlsx-BRCA-TF2
Caption: The four coherent FFLs were enriched in the active TF regulatory networks (Figure 6C; **Table S9**)  Table S9. Active TF regulatory network motifs, related to Figure 6

Genes (21): ATF1, CEBPB, DEAF1, E2F1, ETV7, FOXD4L1, GLI3, IRF1, IRF5, IRF8, LYL1, MAF, MTF1, NFATC4, NFIC, PLAGL2, STAT4, ZFX, ZNF219, ZNF281, ZNF580
Column: mmc10.xlsx-BRCA-TF3
Caption: The four coherent FFLs were enriched in the active TF regulatory networks (Figure 6C; **Table S9**)  Table S9. Active TF regulatory network motifs, related to Figure 6

Genes (17): ELF1, ELK3, GABPA, IRF2, KLF2, KLF9, MEF2D, MXD3, NR2F2, POU2F1, RARA, VEZF1, ZFPM2, ZFX, ZNF219, ZNF511, ZNF580
Column: mmc10.xlsx-CESC-TF1
Caption: The four coherent FFLs were enriched in the active TF regulatory networks (Figure 6C; **Table S9**)  Table S9. Active TF regulatory network motifs, related to Figure 6

Genes (16): ELF1, HOXA11, KLF2, KLF7, MTF1, NRL, OVOL1, POU2F1, PRDM1, TAL1, VEZF1, ZFPM2, ZFX, ZNF263, ZNF281, ZNF580
Column: mmc10.xlsx-CESC-TF2
Caption: The four coherent FFLs were enriched in the active TF regulatory networks (Figure 6C; **Table S9**)  Table S9. Active TF regulatory network motifs, related to Figure 6

Genes (21): BCL6B, ELF1, ELK3, FOXJ1, HOXA11, HOXD9, KLF2, KLF4, KLF7, KLF9, MTF1, NRL, OVOL2, POU2F1, PRDM1, RARA, TEAD4, ZNF263, ZNF281, ZNF511, ZNF580
Column: mmc10.xlsx-CESC-TF3
Caption: The four coherent FFLs were enriched in the active TF regulatory networks (Figure 6C; **Table S9**)  Table S9. Active TF regulatory network motifs, related to Figure 6

Genes (15): AEBP2, AHR, BCL6, ELK4, FOXA1, FOXD2, GLIS2, GLIS3, KLF9, MAFB, MNT, NR3C2, VEZF1, YY1, ZNF263
Column: mmc10.xlsx-CHOL-TF1
Caption: The four coherent FFLs were enriched in the active TF regulatory networks (Figure 6C; **Table S9**)  Table S9. Active TF regulatory network motifs, related to Figure 6

Genes (18): AHR, ARID3C, BCL6, DEAF1, E2F8, GABPA, GLIS2, GLIS3, KLF4, KLF9, MAFB, NHLH1, NR3C2, PBX2, STAT5A, YY1, ZIC1, ZNF516
Column: mmc10.xlsx-CHOL-TF2
Caption: The four coherent FFLs were enriched in the active TF regulatory networks (Figure 6C; **Table S9**)  Table S9. Active TF regulatory network motifs, related to Figure 6

Genes (23): AHR, ARID3C, ASCL2, BCL6, CREB3L3, DEAF1, EGR2, ELF2, ELK3, GABPA, GLIS2, GLIS3, KLF4, KLF9, MAFB, NR3C2, PAX6, PBX2, SMAD1, SP4, VEZF1, YY1, ZIC1
Column: mmc10.xlsx-CHOL-TF3
Caption: The four coherent FFLs were enriched in the active TF regulatory networks (Figure 6C; **Table S9**)  Table S9. Active TF regulatory network motifs, related to Figure 6

Genes (25): ASCL2, BCL6B, E2F1, E2F3, E2F5, GABPA, GLI1, GMEB2, IRF2, IRF9, KLF9, LYL1, MEF2A, MTF1, PRDM1, SMAD1, SOX13, SPI1, STAT4, TAL1, TFEC, ZNF148, ZNF35, ZNF414, ZNF580
Column: mmc10.xlsx-COAD-TF1
Caption: The four coherent FFLs were enriched in the active TF regulatory networks (Figure 6C; **Table S9**)  Table S9. Active TF regulatory network motifs, related to Figure 6

Genes (22): ASCL2, BCL6B, DEAF1, E2F1, ELK1, ETV3L, GMEB1, GMEB2, IRF2, KLF2, MEOX1, MTF1, NRF1, RUNX2, SMAD1, SNAPC4, SP6, ZFX, ZNF148, ZNF263, ZNF35, ZNF410
Column: mmc10.xlsx-COAD-TF2
Caption: The four coherent FFLs were enriched in the active TF regulatory networks (Figure 6C; **Table S9**)  Table S9. Active TF regulatory network motifs, related to Figure 6

Genes (27): ASCL2, E2F1, E2F8, ELF4, ETV2, GABPA, GLI1, GMEB1, GMEB2, IRF2, KLF16, KLF8, MEOX1, MTF1, NFAT5, NFATC1, NR1I2, NR2C1, PATZ1, PAX9, PRDM1, SMAD1, SNAPC4, SP2, SP6, ZFX, ZNF148
Column: mmc10.xlsx-COAD-TF3
Caption: The four coherent FFLs were enriched in the active TF regulatory networks (Figure 6C; **Table S9**)  Table S9. Active TF regulatory network motifs, related to Figure 6

Genes (20): E2F3, ELF2, ELK3, FOXP1, GLIS2, GRHL3, HOXD10, HOXD11, IRF8, KLF8, MAFB, NFATC2, NFYB, NR3C2, RARG, SIX1, TEAD3, TFAP2A, VAX2, ZNF511
Column: mmc10.xlsx-ESCA-TF1
Caption: The four coherent FFLs were enriched in the active TF regulatory networks (Figure 6C; **Table S9**)  Table S9. Active TF regulatory network motifs, related to Figure 6

Genes (19): CEBPB, E2F5, ELF2, FOXD3, GABPA, HNF4G, KLF11, KLF15, NFATC2, NR3C2, POU3F1, TAL1, TEF, TFAP2A, TFAP2C, VAX2, ZBTB7A, ZNF414, ZNF511
Column: mmc10.xlsx-ESCA-TF2
Caption: The four coherent FFLs were enriched in the active TF regulatory networks (Figure 6C; **Table S9**)  Table S9. Active TF regulatory network motifs, related to Figure 6

Genes (24): AR, BCL6B, CEBPB, E2F3, FOXA2, FOXA3, FOXD3, FOXP1, GABPA, GRHL3, HNF4G, HOXD10, IRF8, KLF11, KLF15, KLF8, NFATC2, NFYB, NR3C2, SP4, TEF, TFAP2A, ZNF219, ZNF354C
Column: mmc10.xlsx-ESCA-TF3
Caption: The four coherent FFLs were enriched in the active TF regulatory networks (Figure 6C; **Table S9**)  Table S9. Active TF regulatory network motifs, related to Figure 6

Genes (19): ASCL1, E2F1, EBF4, ELF4, ETV1, ETV7, FOXA1, GFI1B, IRF1, IRF2, IRX2, KLF6, NFE2L2, PATZ1, POU2F2, RFX2, RFX4, STAT3, ZNF683
Column: mmc10.xlsx-GBM-TF1
Caption: The four coherent FFLs were enriched in the active TF regulatory networks (Figure 6C; **Table S9**)  Table S9. Active TF regulatory network motifs, related to Figure 6

Genes (17): ASCL1, ASCL2, E2F3, E2F5, ETV7, FOXA2, IRF1, IRF2, IRX2, KLF5, MAX, RFX2, RFX4, SMAD1, STAT3, STAT5B, ZNF683
Column: mmc10.xlsx-GBM-TF2
Caption: The four coherent FFLs were enriched in the active TF regulatory networks (Figure 6C; **Table S9**)  Table S9. Active TF regulatory network motifs, related to Figure 6

Genes (22): ASCL2, E2F1, E2F2, E2F3, EBF4, ELF4, ETV1, FOXA2, GLIS3, IRF1, IRF2, IRX2, KLF5, MAX, PAX6, POU2F2, PRRX1, RFX2, RFX4, STAT3, STAT5B, ZNF683
Column: mmc10.xlsx-GBM-TF3
Caption: The four coherent FFLs were enriched in the active TF regulatory networks (Figure 6C; **Table S9**)  Table S9. Active TF regulatory network motifs, related to Figure 6

Genes (24): ATF1, BCL6B, CREB1, CREB3L1, ETV2, GLIS1, GLIS3, HOXB7, HOXC9, IKZF2, KLF2, MZF1, REST, SMAD5, SOX12, SPI1, TEAD2, USF1, VDR, ZFX, ZNF281, ZNF414, ZNF511, ZNF580
Column: mmc10.xlsx-HNSC-TF1
Caption: The four coherent FFLs were enriched in the active TF regulatory networks (Figure 6C; **Table S9**)  Table S9. Active TF regulatory network motifs, related to Figure 6

Genes (20): DEAF1, FOXP2, FOXP4, HOXC9, KLF16, KLF7, MEOX2, MTF1, NKX2-5, NR2F6, RARA, RORC, SMAD1, SMAD9, SOX6, STAT5A, USF1, ZNF263, ZNF511, ZNF580
Column: mmc10.xlsx-HNSC-TF2
Caption: The four coherent FFLs were enriched in the active TF regulatory networks (Figure 6C; **Table S9**)  Table S9. Active TF regulatory network motifs, related to Figure 6

Genes (26): ASCL2, ATF1, BCL6B, CREB1, ETV2, FOXD4L1, FOXP4, GLIS2, GLIS3, HOXC9, IRF8, KLF15, KLF7, MTF1, MZF1, RORC, SMAD1, SMAD5, SOX12, SP4, USF1, ZNF263, ZNF281, ZNF414, ZNF511, ZNF580
Column: mmc10.xlsx-HNSC-TF3
Caption: The four coherent FFLs were enriched in the active TF regulatory networks (Figure 6C; **Table S9**)  Table S9. Active TF regulatory network motifs, related to Figure 6

Genes (8): AEBP2, BCL6, FOXA3, HOXA3, KLF4, NFE2L3, TEAD4, ZNF580
Column: mmc10.xlsx-KICH-TF1
Caption: The four coherent FFLs were enriched in the active TF regulatory networks (Figure 6C; **Table S9**)  Table S9. Active TF regulatory network motifs, related to Figure 6

Genes (9): BCL6, FOXA3, HOXA3, HOXC10, KLF7, NRF1, SP3, TEAD4, ZNF580
Column: mmc10.xlsx-KICH-TF2
Caption: The four coherent FFLs were enriched in the active TF regulatory networks (Figure 6C; **Table S9**)  Table S9. Active TF regulatory network motifs, related to Figure 6

Genes (11): BCL6, FOXA3, GLI2, HOXA3, HOXC10, KLF7, NFE2L3, NRF1, SP3, TEAD4, ZNF580
Column: mmc10.xlsx-KICH-TF3
Caption: The four coherent FFLs were enriched in the active TF regulatory networks (Figure 6C; **Table S9**)  Table S9. Active TF regulatory network motifs, related to Figure 6

Genes (11): CREB1, ETV2, ETV6, GABPA, IRF3, KLF12, KLF7, LBX2, SP4, ZNF511, ZNF516
Column: mmc10.xlsx-KIRC-TF1
Caption: The four coherent FFLs were enriched in the active TF regulatory networks (Figure 6C; **Table S9**)  Table S9. Active TF regulatory network motifs, related to Figure 6

Genes (12): CREB1, DEAF1, ELF4, ETV2, GABPA, IRF3, KLF7, MTF1, SOX13, SP4, TBX21, ZNF511
Column: mmc10.xlsx-KIRC-TF2
Caption: The four coherent FFLs were enriched in the active TF regulatory networks (Figure 6C; **Table S9**)  Table S9. Active TF regulatory network motifs, related to Figure 6

Genes (12): CREB1, DEAF1, GABPA, IRF3, KLF2, KLF7, MTF1, NFE2L3, SOX13, SP4, TBX21, ZNF511
Column: mmc10.xlsx-KIRC-TF3
Caption: The four coherent FFLs were enriched in the active TF regulatory networks (Figure 6C; **Table S9**)  Table S9. Active TF regulatory network motifs, related to Figure 6

Genes (7): ELK3, ESRRG, ETV6, GABPA, HINFP, HNF4A, NR2F1
Column: mmc10.xlsx-KIRP-TF1
Caption: The four coherent FFLs were enriched in the active TF regulatory networks (Figure 6C; **Table S9**)  Table S9. Active TF regulatory network motifs, related to Figure 6

Genes (8): BCL6, ELK3, HES6, HNF4A, KLF15, MEF2D, NR2F1, TEAD2
Column: mmc10.xlsx-KIRP-TF2
Caption: The four coherent FFLs were enriched in the active TF regulatory networks (Figure 6C; **Table S9**)  Table S9. Active TF regulatory network motifs, related to Figure 6

Genes (9): BCL6, ELK3, ESRRG, HES6, HNF4A, KLF15, MEF2D, NR2F1, TEAD2
Column: mmc10.xlsx-KIRP-TF3
Caption: The four coherent FFLs were enriched in the active TF regulatory networks (Figure 6C; **Table S9**)  Table S9. Active TF regulatory network motifs, related to Figure 6

Genes (24): CREB1, E2F3, E2F4, E2F8, ELF1, ETV2, GLIS3, IRF2, IRF3, KLF7, MLX, MTF1, RREB1, SMAD9, SP4, SPI1, STAT5A, STAT6, TAL1, TFEB, ZNF354C, ZNF414, ZNF691, ZNF740
Column: mmc10.xlsx-LGG-TF1
Caption: The four coherent FFLs were enriched in the active TF regulatory networks (Figure 6C; **Table S9**)  Table S9. Active TF regulatory network motifs, related to Figure 6

Genes (21): ASCL4, CUX2, E2F1, E2F2, ELF1, IRF2, KLF16, RREB1, SMAD9, SP4, SP7, SPI1, STAT5A, TERF1, YY1, ZBTB7B, ZIC5, ZNF263, ZNF580, ZNF691, ZNF740
Column: mmc10.xlsx-LGG-TF2
Caption: The four coherent FFLs were enriched in the active TF regulatory networks (Figure 6C; **Table S9**)  Table S9. Active TF regulatory network motifs, related to Figure 6

Genes (26): CEBPB, CEBPD, CUX2, E2F1, E2F2, E2F4, E2F8, ELF1, ESRRG, ETV2, GLIS3, IRF2, IRF3, KLF16, MTF1, NR1I2, SMAD9, SP4, SPI1, STAT5A, TAL1, ZBTB7B, ZIC5, ZNF219, ZNF263, ZNF516
Column: mmc10.xlsx-LGG-TF3
Caption: The four coherent FFLs were enriched in the active TF regulatory networks (Figure 6C; **Table S9**)  Table S9. Active TF regulatory network motifs, related to Figure 6

Genes (22): AEBP2, E2F1, ESR1, ETS1, FOXO1, GLIS2, KLF10, KLF11, MYBL2, NFATC2, NR2C2, RORA, SATB1, SP4, TCF3, TFAP2A, VEZF1, ZNF219, ZNF281, ZNF414, ZNF511, ZNF580
Column: mmc10.xlsx-LIHC-TF1
Caption: The four coherent FFLs were enriched in the active TF regulatory networks (Figure 6C; **Table S9**)  Table S9. Active TF regulatory network motifs, related to Figure 6

Genes (21): ARID3C, E2F1, E2F2, E2F7, ETV3L, FOXO1, FOXP2, GLIS3, HINFP, IRF8, KLF5, MYBL2, SATB1, SMAD5, VEZF1, ZIC5, ZNF213, ZNF281, ZNF414, ZNF511, ZNF580
Column: mmc10.xlsx-LIHC-TF2
Caption: The four coherent FFLs were enriched in the active TF regulatory networks (Figure 6C; **Table S9**)  Table S9. Active TF regulatory network motifs, related to Figure 6

Genes (26): ARID3C, BACH2, E2F1, E2F2, E2F3, E2F4, E2F7, EGR2, ELK3, ESR1, ETS1, ETV2, ETV6, FOXO1, FOXP2, GLIS2, KLF11, MYBL2, NRL, RORA, SATB1, SMAD5, TFAP2A, ZNF35, ZNF511, ZNF580
Column: mmc10.xlsx-LIHC-TF3
Caption: The four coherent FFLs were enriched in the active TF regulatory networks (Figure 6C; **Table S9**)  Table S9. Active TF regulatory network motifs, related to Figure 6

Genes (21): ARID5A, BCL6B, E2F8, FLI1, FOXO4, GLIS2, KLF11, KLF2, KLF4, KLF9, LYL1, MTF1, NFATC1, NFATC2, PATZ1, SOX12, SOX18, SOX7, SPI1, TFAP4, ZNF414
Column: mmc10.xlsx-LUAD-TF1
Caption: The four coherent FFLs were enriched in the active TF regulatory networks (Figure 6C; **Table S9**)  Table S9. Active TF regulatory network motifs, related to Figure 6

Genes (28): ARID5A, BCL6B, E2F1, E2F2, E2F5, E2F6, E2F8, ELK3, ETV2, ETV3L, FOXO1, HINFP, IKZF1, IRF2, IRF6, KLF16, KLF2, KLF7, MAFB, MTF1, MYBL2, PGR, PPARG, RFX1, TEF, TFAP2C, ZNF281, ZNF580
Column: mmc10.xlsx-LUAD-TF2
Caption: The four coherent FFLs were enriched in the active TF regulatory networks (Figure 6C; **Table S9**)  Table S9. Active TF regulatory network motifs, related to Figure 6

Genes (28): E2F1, E2F2, E2F6, E2F7, E2F8, ELF4, ELK3, ETV2, ETV4, FLI1, FOXF2, FOXO1, HES4, IKZF1, IRF5, IRF8, KLF16, KLF2, LYL1, MYBL2, PGR, RFX1, RFX3, SOX18, SPI1, STAT5A, TEF, TFAP4
Column: mmc10.xlsx-LUAD-TF3
Caption: The four coherent FFLs were enriched in the active TF regulatory networks (Figure 6C; **Table S9**)  Table S9. Active TF regulatory network motifs, related to Figure 6

Genes (18): AEBP2, E2F7, ERG, ESRRA, FLI1, FOXO1, FOXP1, HINFP, KLF12, KLF16, KLF17, KLF2, KLF9, MTF1, SP4, SPI1, STAT5A, ZEB1
Column: mmc10.xlsx-LUSC-TF1
Caption: The four coherent FFLs were enriched in the active TF regulatory networks (Figure 6C; **Table S9**)  Table S9. Active TF regulatory network motifs, related to Figure 6

Genes (21): E2F2, E2F5, E2F6, E2F8, ELK4, ERG, ETV2, FLI1, FOXA2, FOXO1, GLIS2, GLIS3, IRF4, KLF16, KLF2, MEF2C, SMAD9, SP4, SPI1, STAT4, ZFPM2
Column: mmc10.xlsx-LUSC-TF2
Caption: The four coherent FFLs were enriched in the active TF regulatory networks (Figure 6C; **Table S9**)  Table S9. Active TF regulatory network motifs, related to Figure 6

Genes (22): E2F2, E2F5, E2F8, ERG, ESRRA, ETV4, FLI1, FOXP1, GLIS2, GMEB1, IRF7, KLF1, KLF16, KLF17, KLF2, KLF9, SMAD9, SPI1, STAT4, STAT5A, ZFPM2, ZNF414
Column: mmc10.xlsx-LUSC-TF3
Caption: The four coherent FFLs were enriched in the active TF regulatory networks (Figure 6C; **Table S9**)  Table S9. Active TF regulatory network motifs, related to Figure 6

Genes (12): AEBP2, ELF4, FOXJ2, FOXO3, IRF7, KLF16, NR2C2, PLAGL2, SP4, TEAD4, ZNF281, ZNF580
Column: mmc10.xlsx-MESO-TF1
Caption: The four coherent FFLs were enriched in the active TF regulatory networks (Figure 6C; **Table S9**)  Table S9. Active TF regulatory network motifs, related to Figure 6

Genes (18): AEBP2, ATF6, BCL6, BMAL1, E2F3, ELF4, IRF1, IRF4, IRF7, NFE2, PLAGL2, RFX7, SMAD9, SP4, YY1, ZFY, ZNF148, ZNF580
Column: mmc10.xlsx-MESO-TF2
Caption: The four coherent FFLs were enriched in the active TF regulatory networks (Figure 6C; **Table S9**)  Table S9. Active TF regulatory network motifs, related to Figure 6

Genes (14): AEBP2, BCL6, ETV7, FOXO1, IRF4, KLF16, NFE2, RFX7, SMAD9, SP4, TBX21, ZFY, ZNF148, ZNF580
Column: mmc10.xlsx-MESO-TF3
Caption: The four coherent FFLs were enriched in the active TF regulatory networks (Figure 6C; **Table S9**)  Table S9. Active TF regulatory network motifs, related to Figure 6

Genes (9): CREB1, E2F7, E2F8, ESRRA, KLF12, KLF7, SP4, ZNF281, ZNF516
Column: mmc10.xlsx-OV-TF1
Caption: The four coherent FFLs were enriched in the active TF regulatory networks (Figure 6C; **Table S9**)  Table S9. Active TF regulatory network motifs, related to Figure 6

Genes (12): BACH2, E2F1, E2F8, ESRRA, KLF9, OVOL2, SMAD5, SP4, SPI1, ZNF281, ZNF511, ZNF516
Column: mmc10.xlsx-OV-TF2
Caption: The four coherent FFLs were enriched in the active TF regulatory networks (Figure 6C; **Table S9**)  Table S9. Active TF regulatory network motifs, related to Figure 6

Genes (14): CREB1, E2F1, E2F2, E2F3, ESRRA, ETS1, GLI2, IRF2, KLF9, NR2C2, OVOL2, SMAD5, SP4, ZNF516
Column: mmc10.xlsx-OV-TF3
Caption: The four coherent FFLs were enriched in the active TF regulatory networks (Figure 6C; **Table S9**)  Table S9. Active TF regulatory network motifs, related to Figure 6

Genes (26): ATF1, DEAF1, FLI1, FOXO1, GLI3, GLIS3, HNF4A, KLF15, KLF4, KLF7, KLF8, MAF, MTF1, NR2F6, PATZ1, SMAD1, SNAPC4, SP4, SPI1, TCF4, TFAP2A, ZBTB14, ZBTB16, ZNF143, ZNF281, ZNF414
Column: mmc10.xlsx-PAAD-TF1
Caption: The four coherent FFLs were enriched in the active TF regulatory networks (Figure 6C; **Table S9**)  Table S9. Active TF regulatory network motifs, related to Figure 6

Genes (21): ATF1, ELF4, ESR1, ETV2, FOXP2, GLIS2, HNF4A, KLF15, KLF8, MAF, OVOL2, SMAD1, SPI1, TEAD2, TFAP2A, WT1, YY2, ZBTB16, ZNF281, ZNF414, ZNF580
Column: mmc10.xlsx-PAAD-TF2
Caption: The four coherent FFLs were enriched in the active TF regulatory networks (Figure 6C; **Table S9**)  Table S9. Active TF regulatory network motifs, related to Figure 6

Genes (28): BCL6B, DEAF1, ELF4, FOXO1, FOXP2, GLI1, GLI3, GLIS1, HNF4A, KLF15, KLF16, KLF7, KLF8, MAF, OVOL2, PLAGL1, SMAD1, SMAD5, SNAPC4, SOX6, SPI1, TEAD2, TFAP2A, WT1, ZBTB16, ZNF281, ZNF580, ZSCAN5A
Column: mmc10.xlsx-PAAD-TF3
Caption: The four coherent FFLs were enriched in the active TF regulatory networks (Figure 6C; **Table S9**)  Table S9. Active TF regulatory network motifs, related to Figure 6

Genes (16): CREB1, ELK3, ETV3, FEV, FOXJ3, IRF3, KLF7, NR3C2, RARA, TBX20, VEZF1, YY1, ZBTB7A, ZFX, ZNF511, ZNF580
Column: mmc10.xlsx-PCPG-TF1
Caption: The four coherent FFLs were enriched in the active TF regulatory networks (Figure 6C; **Table S9**)  Table S9. Active TF regulatory network motifs, related to Figure 6

Genes (16): DEAF1, E2F5, ERG, ETS1, GLI3, IRF3, MZF1, NR1H3, PATZ1, SMAD9, VEZF1, ZFPM2, ZNF148, ZNF414, ZNF516, ZNF580
Column: mmc10.xlsx-PCPG-TF2
Caption: The four coherent FFLs were enriched in the active TF regulatory networks (Figure 6C; **Table S9**)  Table S9. Active TF regulatory network motifs, related to Figure 6

Genes (23): ARID3A, CREB1, E2F5, ERG, ETS1, IRF3, IRF7, KLF7, MZF1, NR1H3, NR3C2, SMAD9, SP1, SP5, STAT4, TEAD4, VEZF1, YY1, ZBTB7A, ZNF414, ZNF511, ZNF516, ZNF580
Column: mmc10.xlsx-PCPG-TF3
Caption: The four coherent FFLs were enriched in the active TF regulatory networks (Figure 6C; **Table S9**)  Table S9. Active TF regulatory network motifs, related to Figure 6

Genes (26): ARID5A, ATF1, CEBPA, ELF4, ERG, ESR1, FOXO1, GABPA, GLI1, HSF4, IRF3, IRF7, KLF2, MTF1, NR3C1, RARG, SOX7, SP4, SPI1, TBPL1, ZEB1, ZFX, ZNF143, ZNF148, ZNF281, ZNF354C
Column: mmc10.xlsx-PRAD-TF1
Caption: The four coherent FFLs were enriched in the active TF regulatory networks (Figure 6C; **Table S9**)  Table S9. Active TF regulatory network motifs, related to Figure 6

Genes (25): ARID5A, BCL6B, CEBPA, ESRRG, ETV3L, FOXL1, GLI1, HINFP, HOXA13, KLF15, KLF4, KLF8, MTF1, NPAS1, OVOL2, PGR, RFX5, SOX18, SOX7, SP100, ZFY, ZNF148, ZNF354C, ZNF580, ZNF614
Column: mmc10.xlsx-PRAD-TF2
Caption: The four coherent FFLs were enriched in the active TF regulatory networks (Figure 6C; **Table S9**)  Table S9. Active TF regulatory network motifs, related to Figure 6

Genes (31): ARID5A, CEBPA, ERF, ERG, ETV3L, FOXL1, GABPA, GLI1, HINFP, HOXA13, IRF4, IRF7, KLF10, KLF16, KLF4, MTF1, NFATC3, NPAS1, OVOL2, PRRX2, RARG, SOX18, SOX7, TFAP2E, USF1, ZBED4, ZFY, ZNF148, ZNF281, ZNF354C, ZNF683
Column: mmc10.xlsx-PRAD-TF3
Caption: The four coherent FFLs were enriched in the active TF regulatory networks (Figure 6C; **Table S9**)  Table S9. Active TF regulatory network motifs, related to Figure 6

Genes (23): ASCL2, ETS1, GABPA, GLIS1, IRF7, IRF9, KLF1, KLF16, KLF2, MEF2C, NFYA, PATZ1, SMAD1, SP4, SPI1, STAT2, ZBTB7C, ZFX, ZNF148, ZNF219, ZNF281, ZNF410, ZNF740
Column: mmc10.xlsx-READ-TF1
Caption: The four coherent FFLs were enriched in the active TF regulatory networks (Figure 6C; **Table S9**)  Table S9. Active TF regulatory network motifs, related to Figure 6

Genes (20): ASCL2, ERF, ETV3L, ETV7, GLIS1, GLIS2, HNF1A, IRF7, IRF9, KLF1, KLF16, KLF17, KLF2, KLF8, MTF1, NRF1, SMAD1, SPI1, TBPL1, ZNF281
Column: mmc10.xlsx-READ-TF2
Caption: The four coherent FFLs were enriched in the active TF regulatory networks (Figure 6C; **Table S9**)  Table S9. Active TF regulatory network motifs, related to Figure 6

Genes (28): ASCL2, E2F6, ETV3L, ETV7, GLIS1, GMEB2, HNF1A, IRF7, IRF9, KLF1, KLF16, KLF17, KLF2, KLF4, MTF1, NRF1, POU5F1B, PURA, SPI1, TBPL1, ZFX, ZNF148, ZNF219, ZNF263, ZNF281, ZNF410, ZNF414, ZNF580
Column: mmc10.xlsx-READ-TF3
Caption: The four coherent FFLs were enriched in the active TF regulatory networks (Figure 6C; **Table S9**)  Table S9. Active TF regulatory network motifs, related to Figure 6

Genes (18): AEBP2, E2F1, FLI1, IRF1, IRF2, IRF3, IRF5, IRF8, KLF16, KLF4, MZF1, NR2C2, SPI1, TEAD3, YY1, ZFX, ZNF281, ZNF511
Column: mmc10.xlsx-SARC-TF1
Caption: The four coherent FFLs were enriched in the active TF regulatory networks (Figure 6C; **Table S9**)  Table S9. Active TF regulatory network motifs, related to Figure 6

Genes (20): CLOCK, DEAF1, E2F1, E2F2, E2F4, ELF1, JDP2, KLF11, KLF17, KLF4, KLF7, NRF1, SNAPC4, STAT5A, TEAD3, ZFX, ZNF414, ZNF516, ZNF580, ZNF784
Column: mmc10.xlsx-SARC-TF2
Caption: The four coherent FFLs were enriched in the active TF regulatory networks (Figure 6C; **Table S9**)  Table S9. Active TF regulatory network motifs, related to Figure 6

Genes (27): ATF7, BATF, CREB1, DEAF1, E2F1, E2F4, E2F7, E2F8, ELF1, ELF4, ELK3, FLI1, HEY2, IRF1, IRF2, IRF5, IRF8, JDP2, KLF17, KLF8, SP4, SPI1, TEAD3, ZFX, ZNF148, ZNF511, ZNF580
Column: mmc10.xlsx-SARC-TF3
Caption: The four coherent FFLs were enriched in the active TF regulatory networks (Figure 6C; **Table S9**)  Table S9. Active TF regulatory network motifs, related to Figure 6

Genes (23): ARID5A, CEBPB, E2F1, EGR2, GLI2, GLIS2, HOXC5, HOXC9, IRF3, IRF5, KLF16, KLF2, KLF3, LYL1, MAFB, SMAD1, SOX18, SP4, SPI1, ZNF143, ZNF281, ZNF414, ZNF580
Column: mmc10.xlsx-SKCM-TF1
Caption: The four coherent FFLs were enriched in the active TF regulatory networks (Figure 6C; **Table S9**)  Table S9. Active TF regulatory network motifs, related to Figure 6

Paper: PMC10162952 (part 1 of 4)
